Gene lists read by software from the paper's tables and supplementary files (Rummagene). Names were converted to human gene symbols, whatever the organism studied; row order is not kept.

Genes (27): ASXL1 BCOR CBL CEBPA DNMT3A ETV6 EZH2 FLT3 IDH1 IDH2 JAK2 JAK3 KIT NPM1 NRAS PHF6 PTPN11 RUNX1 SETBP1 SF3B1 SRSF2 STAG2 TET2 TP53 U2AF1 WT1 ZRSR2
Column: jh-13-086.nxml-Table_2-Gene

Paper: PMC11236359
